Paper: PMC10148590
Gene lists read by software from the paper's tables and supplementary files (Rummagene). Names were converted to human gene symbols, whatever the organism studied; row order is not kept.

Column: 41467_2023_38121_MOESM7_ESM.xlsx-Sheet1-Supplementary_Data_4_The_differentially_expressed_genes_of_five_IT_neuron_subpopulations_identified_by_scSpace_log2FC_0_5_adjust_p_0_05; 41467_2023_38121_MOESM11_ESM.xlsx-S_Fig_23-Unnamed_0
Caption: in the original dataset can be further classified into five subpopulations (C3, C1, C9, C**4**)  Supplementary Data 4
Genes (480): CTNNB1 RAB27B XKR4 PLCL1 PDZRN4 SPAG6 SORCS1 KLF12 CD53 RASSF4 TRPS1 NTNG1 KCND3 SORBS2 KCNH5 SERPINE2 SYN3 GOLIM4 LRRK1 TUBA1B BICD1 TMEM178B PCDH11X QKI ELAVL4 OSBPL3 GREB1L OCA2 CALN1 PLD5 CDH12 GABRG1 EPHA6 OLFM1 SOX5 FRAS1 HS6ST3 CACNA1E LRRC4C UNC5C RTN4 EPB41L2 PRKCE PDGFD CHRM3 PCLO GRIN3A NDST3 ARSJ RANBP17 SLC9A9 SCARA3 CCDC85A PTPRM ST3GAL6 CA10 PTCHD4 CMTM8 ZNF385B KCNH8 CDH22 PRKG1 SEC24D MEIS2 LMBRD1 ST8SIA1 DACH1 SLC24A4 TESPA1 CNTNAP4 CFAP221 KLHL5 CDH8 NCALD SLIT3 ARHGAP20 NAPEPLD GRM7 RXFP1 TRABD2A CDH9 HTR1F ITM2A ROS1 SLC22A10 TMTC4 CACNB4 SLC1A2 FOXP2 ITGA9 ITGB8 OLFM3 ASPH TENM3 ARHGEF28 GRIP1 LYPD6B B3GALT2 MAGI2 PRELID2 RAD54B TRPC5 CDK14 PTPRT SEMA3E PAPSS2 HSP90AA1 KBTBD12 CNTN3 NREP KCTD1 PPFIA2 SLC4A4 MDGA2 NPAS3 TRHDE NKAIN2 SMAD3 ELAVL2 SHISA9 PAG1 CNTN6 SLC5A4 TSHZ3 CNTN5 SLC44A5 CNTNAP2 ADAMTSL1 COBLL1 NETO1 CHN2 GARNL3 PLAGL1 PIWIL4 EDIL3 ZEB2 GALNT13 TSHZ2 EFNA5 DPP10 SCN9A NAALAD2 CBLN2 DMD CLU RFX3 RGS7 CTNNA2 GLIS3 PDE3B SEMA5B TMSB10 DPY19L3 MAPK4 THEMIS SPATS2L INPP4B ST6GALNAC3 KIF16B ECHDC2 MTHFD2L PDE4B DAB1 PID1 KCNAB1 REEP5 COL6A1 IL1RAPL2 LSAMP KCND2 SYNPR ART3 TENM1 KCNT2 GRIA1 GBE1 SLC22A24 KCNQ3 PCDH8 FAM135B HS3ST2 PTPRO SCN3B PEX5L KLHL4 SMYD2 TRERF1 SPHKAP ETV1 NKAIN3 ALCAM STXBP6 FSTL4 TBL1X ZMAT4 RAPGEF4 ARL4A DPY19L1 SORCS2 CADPS2 USP25 CDH18 FNBP1L PCDH7 RUNX1T1 SLC38A11 NOL4 PDE2A IPO5 TPD52L1 BICC1 HTR2A COL11A1 KCNMB4 TANC2 GALNT18 TPBG LAMA4 SLC22A25 DIRAS2 CNTNAP5 NEUROD6 SIPA1L1 SPAG16 CYP46A1 LRRN3 PHACTR2 KIAA0319 IPCEF1 NYAP2 NTRK3 UBE2E3 TENM4 HS3ST3B1 HPCAL1 PAM RCAN2 DOK6 RGS12 ZNF804B ADAMTS3 GRIK1 BARD1 PDE1A NR3C2 NPFFR2 GHR CAMK4 GPC5 GAB1 CDH7 FAM3C LAMP5 RPS6KA2 SNTG2 VAV3 SYNDIG1 AK5 TOX SNTG1 KIRREL3 KCTD16 SLC35F3 GRB14 MGLL CCK GALNT14 SGCZ PLCH1 HTR1E CBLN4 COL5A2 CELF4 MLIP SGCG HOPX TMTC2 RARB ARPP19 KCNA2 SV2C CUX2 KAZN PTER LINGO2 PRUNE2 DOCK4 HS3ST4 PALMD FRMD5 LMF1 CALD1 SGCD MPPED2 MYO1B ENC1 SLC22A9 SATB1 RSPO2 ARHGAP29 LRRTM4 ADAMTS19 NPY2R HDAC9 PDE1C PHACTR1 NRG1 CDH10 ZNF804A PRKCA PLCB1 DLC1 RCSD1 SEZ6L DCC ESR1 DNAH14 CDH20 UNC13C SNAP25 RIT2 POU6F2 CXXC4 RORB C8orf34 SLC39A11 IL1RAPL1 ASIC2 CAMK2D CDH6 MAGI3 ARAP2 GRIK4 IL1RAP SPOCK1 NCAM2 MAST4 CLSTN2 LRP1B ADCY2 BCAR3 EPHA4 KCNC2 NFIB PLOD2 KLHL32 MET ST8SIA4 GRIK2 CAMK2N1 DNAH6 GULP1 SDK1 UNC5D CDH13 OGT GPC6 TTC6 TMEM117 TLL1 KIF13A ASTN2 PTPRK CUX1 ABLIM1 ROBO1 ZFPM2 PLCXD3 KCNH7 GRM8 FIGN TANC1 LPP HIVEP1 PLXDC2 STOX2 PXDN BACH2 ZNF385D FRMD3 MRAP2 GNAL ECE2 PDE7B KHDRBS2 MCTP1 SLC12A8 MYO1D CADPS FARP1 CENPC DGKB PCSK2 ENOX1 ARFGEF3 ROBO2 PRKD1 MAP3K5 SPARCL1 CKMT1B ENTREP2 GSG1L GALNTL6 SCG3 SLC24A2 VWC2 PCDH15 CACNA2D3 RORA PDGFC KCNIP2 SLC2A13 CSGALNACT1 ARNT2 COL19A1 FMNL2 NFIA FSTL5 NTN4 DIAPH2 HRH2 TMEFF2 LAMA2 CNTN4 LUZP2 SLIT2 PDZD2 ACVR1C EPHA3 FLRT2 MGAT4C VWC2L THSD7A SORBS1 BTBD9 DGKG PCDH17 MMP16 ARL15 ANXA1 DKK2 MKX SPECC1 PFKP SEMA6D GNG2 SLC35F1 GRM3 LDLRAD3 GRID2 LPGAT1 PCP4 RASGRF2 FANCL NPTX1 RAB3C COL12A1 RGS6 DAPK1 GRIK3 STMN2 FAP STMN1 CPNE4 SORCS3 SAMD5 PDE8B PLCB4 GRIA4 KCNK2 NRSN1 KIAA1217 COL21A1 GLIPR1 CCDC144A PHLDB2 FSHR LAMB1 DSCC1 MAN1A1

Column: 41467_2023_38121_MOESM7_ESM.xlsx-Sheet1-Unnamed_7; 41467_2023_38121_MOESM11_ESM.xlsx-S_Fig_23-gene
Caption: in the original dataset can be further classified into five subpopulations (C3, C1, C9, C**4**)  Supplementary Data 4
Genes (479): CADPS2 PTPRK ARHGAP20 PXDN GALNT14 FARP1 COL12A1 UNC13C GRM7 CADPS PLXDC2 PRKCA CYP46A1 KIF13A SYNDIG1 PTER LRRN3 SLC12A8 NPY2R KCNK2 PAG1 SLC22A10 CCK PCP4 UBE2E3 SORCS3 LINGO2 SGCZ RAD54B BICC1 COL11A1 NPFFR2 NFIA CENPC NCALD PRUNE2 IL1RAP KLHL4 DKK2 MAGI2 FIGN SEC24D PCDH15 CDH6 GHR NRSN1 LMF1 SORCS1 MGLL PLCL1 GSG1L PAM SPATS2L FLRT2 NTNG1 MET CAMK4 SEMA3E CTNNB1 CXXC4 SLIT3 MYO1B RCAN2 CUX1 RXFP1 PLAGL1 PTCHD4 PEX5L LRRC4C TMEFF2 ARAP2 CACNB4 MAN1A1 FAM3C VWC2 SNTG2 STOX2 RPS6KA2 ASTN2 KHDRBS2 PCDH8 ZNF385B CDH7 ABLIM1 KCNMB4 CDH18 THEMIS RANBP17 TRPC5 MPPED2 RAPGEF4 DLC1 SLC22A9 MKX CD53 SLC39A11 PPFIA2 DACH1 TPD52L1 OSBPL3 GABRG1 PDE1C FNBP1L ROS1 DPY19L1 RAB3C KCNC2 KAZN DOCK4 MAP3K5 OGT IPO5 TRPS1 TENM4 ART3 CNTN5 MRAP2 TMTC2 SLC38A11 PDZRN4 IL1RAPL1 CDH20 LAMP5 GRB14 LUZP2 PDE7B PLCB4 SGCG KCNH8 LRRK1 NAALAD2 INPP4B SLC22A25 PDGFD ITGA9 KCNH7 PDE3B FAP CNTN6 SPECC1 ECHDC2 DGKB EFNA5 HS3ST4 ADAMTS3 SNTG1 PLCH1 SLC44A5 ZNF385D TOX SPAG16 NCAM2 CHRM3 CA10 OCA2 TMTC4 DMD DCC DAPK1 XKR4 SPAG6 TRERF1 CBLN2 SGCD HS6ST3 PRKG1 SEZ6L TMEM178B PIWIL4 RASGRF2 CKMT1B GRIA1 NETO1 ESR1 FRAS1 ALCAM GALNT13 ZFPM2 HS3ST2 NDST3 MMP16 RORA STMN2 HTR1E PDZD2 KCNA2 PID1 KIAA1217 TLL1 NKAIN3 PALMD PDE4B EPHA6 COL5A2 MEIS2 CAMK2N1 CTNNA2 RGS12 TSHZ3 CLSTN2 FAM135B SMAD3 COL6A1 CFAP221 CNTN4 BTBD9 IL1RAPL2 RFX3 SNAP25 PCDH7 HTR2A OLFM3 LMBRD1 PCSK2 SLC1A2 GRIK1 MAPK4 ARPP19 GRIA4 TTC6 PLOD2 LYPD6B PRKCE PDGFC CALD1 ZNF804B SPHKAP KCTD16 SLC2A13 CDH9 MGAT4C KIRREL3 PRELID2 KCNH5 EPB41L2 VAV3 PTPRO CUX2 SEMA5B ASIC2 GALNTL6 DPP10 SYNPR GNG2 ASPH CAMK2D DOK6 KCNT2 TUBA1B RAB27B ELAVL4 RCSD1 LPP HS3ST3B1 DNAH6 GRIK2 RORB ARHGAP29 KIAA0319 SLC4A4 NKAIN2 FSTL4 ARNT2 PTPRM TANC1 CACNA1E LDLRAD3 TPBG RARB PDE2A TRHDE STMN1 FRMD3 ARL15 DIAPH2 BACH2 ACVR1C LRP1B GPC6 ENTREP2 EDIL3 PCDH11X EPHA3 SORCS2 SLC24A2 DPY19L3 ENC1 CDH13 SAMD5 LAMB1 REEP5 ROBO1 RGS7 PHACTR2 PTPRT KCTD1 DGKG UNC5D ZEB2 SLC35F1 TBL1X NR3C2 TRABD2A TANC2 TESPA1 GBE1 ADAMTSL1 GRIK3 NREP ARHGEF28 CCDC144A HOPX SLC22A24 KIF16B PHLDB2 LAMA4 TMEM117 PFKP KBTBD12 NTRK3 KCNAB1 GULP1 ST8SIA1 CDK14 SPARCL1 ECE2 ETV1 GAB1 LAMA2 ADAMTS19 SEMA6D CBLN4 POU6F2 CNTNAP4 DIRAS2 PHACTR1 PRKD1 NEUROD6 CACNA2D3 NTN4 THSD7A QKI EPHA4 PAPSS2 FSHR RGS6 GPC5 RASSF4 DAB1 SMYD2 RTN4 SHISA9 HRH2 GARNL3 GRIN3A SLIT2 SCARA3 GRIK4 CLU SORBS1 ARFGEF3 CPNE4 PCDH17 ELAVL2 NFIB PCLO CMTM8 MTHFD2L NRG1 SLC35F3 GREB1L COL19A1 SERPINE2 SATB1 SLC24A4 SCG3 SYN3 TMSB10 HSP90AA1 ST8SIA4 CDH22 ZMAT4 ENOX1 KCNIP2 GALNT18 GLIS3 NPTX1 SCN3B ARSJ MYO1D STXBP6 GLIPR1 FOXP2 SLC5A4 MAST4 MLIP SPOCK1 VWC2L SIPA1L1 ANXA1 FSTL5 SLC9A9 CNTN3 CELF4 KCNQ3 IPCEF1 BARD1 PLCB1 BICD1 LPGAT1 CCDC85A ARL4A UNC5C USP25 GRM8 SCN9A TENM3 RIT2 SORBS2 NYAP2 ZNF804A GOLIM4 CDH10 SDK1 BCAR3 CALN1 MDGA2 MCTP1 PLD5 CDH12 GRM3 NPAS3 FRMD5 KLHL32 CDH8 NOL4 KLF12 PDE8B PLCXD3 COL21A1 SV2C RUNX1T1 HDAC9 SOX5 DNAH14 ST6GALNAC3 FMNL2 AK5 GNAL CNTNAP5 PDE1A KCND2 B3GALT2 NAPEPLD LRRTM4 HIVEP1 ST3GAL6 ADCY2 HPCAL1 ROBO2 LSAMP TENM1 KLHL5 OLFM1 KCND3 HTR1F CNTNAP2 RSPO2 GRID2 CHN2 FANCL MAGI3 GRIP1 TSHZ2 C8orf34 CSGALNACT1 ITGB8 ITM2A COBLL1

Column: 41467_2023_38121_MOESM11_ESM.xlsx-Fig_4i-j_S_Fig_20-21-ARI
Genes (7): FEZF2 RORB THEMIS VIP SST PVALB LAMP5

Column: 41467_2023_38121_MOESM11_ESM.xlsx-S_Fig_28-rep_1
Genes (305): EFNB2 TLN1 ANGPT1 PDGFA DLL1 NPNT GRN IFNE SEMA3F LAMB1 IGF1 GCG SLIT2 RLN2 APP DLK1 FGF18 BMP4 S100A8 WNT3A CXCL12 ADCYAP1 MFGE8 ADAM17 PIGF TGM2 FGF11 HBEGF COL5A1 INHA MIF HGF WNT3 LAMC2 CXCL1 EFNA4 HSPA8 ICAM1 PTN TIMP2 PTHLH DLL4 S100A9 LAMC1 LAMB3 LUM TSLP COL1A1 EDIL3 PLG EDN1 EFEMP1 PDAP1 VWF ARF1 RGMB CTF1 INHBB NGF JAG2 LTBP3 THBS1 EFNA3 GNB3 COL8A1 SEMA4A NCAM1 DCN NTN1 DKK1 FST IL6 CALM1 NTF3 COL14A1 VEGFA CDH1 VIP COL5A2 EFNB1 ARF6 WNT2 SEMA3A ST6GAL1 INSL3 COL16A1 GDNF FGF12 FGF22 COL4A1 TGS1 CGA SEMA3D THBS2 IL22 SPP1 COL2A1 FGF7 GSTO1 LAMA4 MMP1 BMP1 SORBS1 COL9A3 EFNA5 TNF SEMA4C LAMA5 AREG LGALS9 JAG1 HSPA1A EDN2 BGN FBLN1 BMP5 MADCAM1 ITGB3BP ACTR2 QDPR ANGPT2 LAMA2 DLL3 TGFA RELN CKLF BMP2 PDGFB DLK2 UCN2 IRAK4 TGFB1 ADM2 WNT2B CALM3 MFNG EFNA1 LTBP1 TGFB2 MFAP5 LGALS8 FGF1 HLA-A IL24 TGFB3 WNT7B GDF11 TIMP1 GNAI2 WIF1 PGF TNC GDF10 WNT6 COL1A2 WNT7A EPO COL4A4 COL6A2 HAS2 S100A4 COL4A3 LEP JAM3 BDNF CAMP ADAM12 SPTAN1 FGF13 AGRN ANXA1 S100A12 CSF1 LHB CSF2 SEMA3C B2M SEMA4D FARP2 COL7A1 APOD MTMR4 CXCL5 LAMC3 PI3 IL15 CLCF1 COL4A6 FADD ARF4 CALR PKM HRAS MATN1 WNT5A RGMA ICAM4 COL6A3 FN1 NRG1 ARPC5 LIF ANG ZP3 PSEN1 VCL FGF5 SPTBN2 HMGB1 WNT4 VEGFB IL1RN PLAU COL18A1 CXCL6 INHBA IGF2 BMP7 MFAP2 SPINK1 FGF2 NRG4 GREM1 GNAS IL10 FABP5 AMH FBN1 GDF6 EFNB3 FGF9 EREG BMP8A CXCL3 SERPINE1 FGF14 CTHRC1 CNTF CALM2 HSPA4 IL1B TNFSF10 CXCL2 L1CAM GSTP1 SEMA7A MDK MMP2 PROS1 IBSP VCAM1 LRIG1 LAMA3 SLIT3 COL3A1 ADAM15 TIMP3 BMP6 IL19 BMP8B GPC3 HLA-B SEMA5A GAS6 EFEMP2 LAMB2 PDGFC FYN IGFBP4 COL6A1 VIM HSPG2 VEGFC PF4 COL4A5 HSP90B1 IL11 POMC COL4A2 LGALS3BP SEMA6D CCL5 TNFSF12 NID1 HLA-C SFRP1 VCAN FGG LAMA1 TFPI APOE IL1A ADAM10 ACE SEMA6A LGALS1 ADM ADAM9 LRIG2 COL11A1 CEACAM1 RSPO3 HSP90AA1 MMP7 LPL

Column: 41467_2023_38121_MOESM11_ESM.xlsx-S_Fig_28-Unnamed_1; 41467_2023_38121_MOESM8_ESM.xlsx-Sheet1-Unnamed_1
Caption: cells are extracted to perform spatially resolved cell–cell interactions analysis using SpaTalk R package (v1.0)6**5**  Supplementary Data 5
Genes (147): CXCR4 PLXNB1 TRADD CXCR1 LRP6 ITGB4 NOTCH2 CNTN1 TNFRSF10A PLXNA3 ITGB5 SDC4 AXL UNC5B DYSF THY1 RAMP3 ITGA4 IL6ST RAMP2 LEPR IL15RA SDC2 NEO1 NOTCH1 TNFRSF1A EZR TSPAN15 S1PR1 LIFR IL11RA PDGFRB IFNAR2 SIRPA ACVR1B FLT4 EPHB1 EGFR ITGAE EDNRB ITGAV IL6R PLD1 BMPR1A NTRK2 TGFBR2 EPHA2 RAMP1 ITGA1 ADORA2B FZD1 LPAR3 EPHB3 TLR4 TSPAN5 ROBO1 RXRA EDNRA IL7R EPHB6 HRH1 KDR MRC2 NOTCH3 ADCY9 IL1R1 EPHB4 F2RL1 GPNMB AQP1 NCSTN HLA-F PLXNA2 BMPR2 ERBB2 IFNAR1 IL20RB PDGFRA PTGDR ACVR2A NOTCH4 ITGA3 SDC1 MSN TGFBR1 FGFR3 TSPAN14 PTPRF MYLK GPC1 F2R TEK PLXNB2 ITGB1 FAS BMPR1B ITGB6 NRP1 ITGA7 CD44 FZD6 RIPK1 TRAF2 SMAD3 CALCRL INSR ADRB2 MAGED1 PLD2 RYR1 TNFRSF10B IL20RA FZD4 FGFR1 KIDINS220 MET EPHA1 PTPRM PTPRA CANX IL10RB RYK ITGA5 RPSA PTPRB IGF1R FGFR2 ITGB8 SLC1A5 ITGA6 PTPRK PTGIR S1PR3 PTPRZ1 ITGA2 ITGA9 ERBB3 TNFRSF12A LRP5 CD46 S1PR5 PTH2R PLXNA1 SIGIRR BDKRB2 ACVR1 FLT1

Column: 41467_2023_38121_MOESM11_ESM.xlsx-S_Fig_28-rep_2; 41467_2023_38121_MOESM8_ESM.xlsx-Sheet1-Unnamed_10
Caption: cells are extracted to perform spatially resolved cell–cell interactions analysis using SpaTalk R package (v1.0)6**5**  Supplementary Data 5
Genes (275): VEGFA CALM3 FBLN1 MFGE8 ARPC5 TSLP RSPO3 C1QTNF1 CGA TIMP3 CLCF1 BMP2 PTN GRN HRAS ADAM17 FGF22 COL14A1 WNT2B COL5A1 COL5A2 DLK2 CNTF INHBB DLL3 CXCL2 VEGFC ADAM15 LRIG2 WNT7B CXCL5 TIMP1 IGF2 BMP8A TIMP2 WNT5A COL1A1 GSTP1 PF4 LAMA4 COL1A2 TGFB3 GNAI2 FN1 EFEMP1 CXCL1 COL4A5 EDIL3 HSPG2 WNT3A FGF7 AGRN JAG2 COL6A3 HLA-B COL6A2 ITGB3BP MIF COL9A3 COL6A1 MFNG CTHRC1 MMP1 HLA-A EFNB1 SEMA6A ADAM10 COL18A1 LAMC1 ANXA1 IBSP PIGF GHRL HSP90AA1 COL4A6 INSL3 CSF2 EFNA5 IL1A CXCL6 HSPA1A S100A9 PLAU PSEN1 CEACAM1 COL3A1 BMP6 SPTBN2 DKK1 GREM1 RELN SFRP1 FGF5 SORBS1 TGM2 SEMA3F IL1B SEMA5A ICAM4 JAM3 HAS2 IL19 TGFB2 LGALS9 GAS6 MDK TFPI NCAM1 CSF1 SPTAN1 EREG TNFSF12 GDNF ACE DLL4 LAMC2 LGALS1 GNB3 EDN1 MFAP2 JAG1 IFNE PKM LGALS3BP NTF3 SLIT2 FABP5 COL16A1 CTF1 FARP2 AREG EFNB2 SEMA4C WNT7A FYN IL1RN EFNA1 HGF SEMA3A DLL1 ICAM1 FST CCL5 BMP5 LTBP3 ST6GAL1 HSPA4 GDF6 LAMA1 PDGFA FBN1 HMGB1 PTHLH EFNA3 IL24 TLN1 EPGN EFNB3 VCAN PROS1 COL8A1 VCL LPL WNT3 S100A4 IGFBP4 CXCL3 SPINK1 APOD HLA-C FGF9 UCN2 FGF1 MTMR4 IGF1 COL11A1 FGF2 THBS1 NRG1 MMP2 COL2A1 LAMC3 LTBP1 SEMA7A CALR HSP90B1 VIM LAMB2 ANGPT1 NGF NPNT RLN2 LAMB3 SEMA6D SPP1 B2M CALM1 LRIG1 INHBA EDN2 TNF VCAM1 APP COL4A2 TGFB1 CDH1 GNAS CXCL12 CKLF VWF PDAP1 S100A8 IL10 POMC IL22 L1CAM ACTR2 FGF13 LGALS8 ANGPT2 GPC3 ARF1 COL4A1 FGF11 GDF11 LAMA3 NID1 ADM S100A12 ADAM9 VIP THBS2 VEGFB LAMA2 LAMB1 SEMA4D TNC WNT4 BMP1 BMP7 LHB FGF12 RGMB SEMA4A TNFSF10 DCN COL7A1 IL6 SEMA3C LUM APOE PGF SERPINE1 ARF4 ADAM12 PDGFC IL11 COL4A4 FADD TGFA LIF MMP7 RGMA NTN1 HSPA8 PDGFB FGF14 CALM2 HBEGF BMP8B LAMA5 MFAP5 BMP4 INHA BGN

Column: 41467_2023_38121_MOESM11_ESM.xlsx-S_Fig_28-Unnamed_11; 41467_2023_38121_MOESM8_ESM.xlsx-Sheet1-Unnamed_11
Caption: cells are extracted to perform spatially resolved cell–cell interactions analysis using SpaTalk R package (v1.0)6**5**  Supplementary Data 5
Genes (136): PLXNB2 S1PR1 RAMP2 F2R LPAR3 ITGA10 RIPK1 NOTCH3 BDKRB2 KDR FGFR2 CANX NEO1 NCSTN ITGA2 NOTCH1 NRP1 SDC4 IL20RB ITGA5 S1PR3 PLXNB1 NOTCH2 PTPRA TLR4 MSN FLT4 LIFR AQP1 FLT1 BMPR1A PDGFRA FGFR1 EDNRB CACNA1C EPHA2 ITGB6 ADCY9 CALCRL HRH1 BMPR2 EPHB4 LEPR RAMP1 KIDINS220 ERBB2 FAS FGFR3 PLXNA2 INSR IL1R1 ITGB5 IL6ST EPHB6 CNTN1 ITGAE SMAD3 ITGAV CD46 RAMP3 PTPRZ1 GPC1 FZD6 PTPRB IL6R TSPAN15 SLC1A5 SIRPA SDC2 ITGA1 GPNMB ADORA2B FZD1 MYLK TRAF2 IFNAR1 IL11RA TNFRSF12A EPHB3 ITGB4 TGFBR1 BMPR1B CD44 PTPRF ITGB8 NTRK2 PLXNA3 SDC1 PLD2 PLXNA1 AVPR2 PTH2R RPSA THY1 MET RYK ITGA6 ROBO1 PTPRK PLD1 AXL PTGDR PTPRM EDNRA S1PR5 LRP5 PDGFRB IGF1R ADRB2 EGFR TGFBR2 ITGB1 ACVR1B IL7R EZR TEK PTGIR RXRA ACVR1 TNFRSF10A MRC2 FZD4 NOTCH4 HLA-F LRP6 EPHA1 TNFRSF10B IL10RB CXCR1 UNC5B TSPAN14 TNFRSF1A ITGA9 TSPAN5 GPR39 ITGA3

Column: 41467_2023_38121_MOESM11_ESM.xlsx-S_Fig_28-rep_3; 41467_2023_38121_MOESM8_ESM.xlsx-Sheet1-Unnamed_20
Caption: cells are extracted to perform spatially resolved cell–cell interactions analysis using SpaTalk R package (v1.0)6**5**  Supplementary Data 5
Genes (269): MMP7 ACTR2 FGF12 COL6A2 CALR NTF3 COL3A1 COL4A3 ARF4 EFNB3 COL1A2 FGF11 VCAM1 SPP1 MMP2 TNFSF10 GDNF POMC HSPA8 FGF2 TGFB3 VWF BMP6 MDK MATN1 TFPI WNT6 TIMP2 SLIT2 FST LAMA1 COL18A1 PSEN1 IL24 ANGPT2 LAMB2 EFEMP2 COL7A1 RGMB ICAM4 LGALS8 MFNG IL11 VCL S100A9 NPNT NCAM1 WNT4 EFNA5 FGF5 HSPG2 ADAM17 SEMA5A CXCL2 VEGFA DCN ITGB3BP HSP90B1 RSPO3 ADAM12 EDN2 PLAU COL8A1 ANGPT1 GNAI2 SEMA4A NID1 BMP1 PROS1 COL5A1 S100A8 EPO HSP90AA1 LAMA5 SEMA3C HGF NGF GHRL VEGFC MTMR4 FARP2 FBLN1 RGMA MFGE8 COL16A1 TGFB2 ST6GAL1 LGALS1 PDGFB HMGB1 DLL3 FBN1 SEMA3D FGF7 APOE GSTP1 JAG2 WNT3 OSM GNAS FGF1 DLL4 PDGFC JAG1 HRAS DKK1 S100A4 HSPA1A GDF11 PDGFA ARPC5 SORBS1 LUM IL1RN THBS1 CALM1 PGF GAS6 FGF18 LGALS3BP COL1A1 IL15 LAMC2 HLA-B SLIT3 LHB PIGF SEMA4D TIMP1 COL4A1 AREG GREM1 L1CAM SEMA4C PF4 LPL CDH1 HLA-C COL14A1 EFNA1 IL1B SERPINE1 TGFA SEMA7A TGFB1 JAM3 IGFBP4 FABP5 LAMA3 GCG SFRP1 NPPC BMP2 LAMB1 LAMC3 BGN CSF1 IL1A CXCL5 ADM2 LAMB3 EFNB2 WNT5A TNF ANG APP IGF1 CXCL1 PTMA VEGFB CXCL6 COL4A6 LRIG1 BMP4 SEMA3A VIM HAS2 ADAM10 VIP FN1 PKM COL4A2 EFNB1 IL6 LAMA2 COL6A3 APOD UCN2 PTHLH SPTAN1 TLN1 CALM2 EDIL3 SPINK1 WNT7B ANXA1 INSL3 INHBA TIMP3 COL11A1 IGF2 TGM2 COL5A2 GPC3 FGF13 DLK2 CLCF1 CEACAM1 MFAP2 COL6A1 CXCL3 CTF1 ADAM15 COL4A5 PTN GRN CSF2 MMP9 BMP8B RELN NTN1 DLL1 VCAN AGRN LRIG2 ICAM1 INHBB EFEMP1 GDF10 DLK1 LTBP1 LTBP3 SEMA6A MMP1 CALM3 COL4A4 WNT3A HLA-A ADM CTHRC1 COL2A1 IRAK4 TNC EFNA3 CXCL12 HSPA4 FADD THBS2 ARF1 BMP7 LAMC1 CKLF FGF9 MFAP5 EDN1 ACE ADAM9 CCL5 LGALS9 PDAP1 SEMA6D TNFSF12 LAMA4 EGF SEMA3F MIF NRG1 LIF EFNA4

Column: 41467_2023_38121_MOESM11_ESM.xlsx-S_Fig_28-Unnamed_21; 41467_2023_38121_MOESM8_ESM.xlsx-Sheet1-Unnamed_21
Caption: cells are extracted to perform spatially resolved cell–cell interactions analysis using SpaTalk R package (v1.0)6**5**  Supplementary Data 5
Genes (134): NCSTN SDC1 BDKRB2 NPR1 PTGIR ITGA6 GPC1 TSPAN14 IGF1R ADRB2 IL1R1 PTPRZ1 RAMP1 PTPRK EPHB4 MET SIRPA CANX BMPR1A ITGB1 FAS CNTN1 FGFR2 ITGAV NOTCH4 FZD5 EDNRA IL15RA S1PR3 NRP1 IL3RA NTRK2 LIFR VIPR1 PTPRA ITGB6 RXRA INSR CSF2RB PDGFRB MSN CD44 PLXNA3 TNFRSF10A TGFBR2 SMAD3 TNFRSF1A ACVR1B S1PR5 AXL ERBB2 LEPR PLD1 PLXNB1 HLA-F PTPRB PTPRM TNFRSF12A MRC2 SIGIRR PDGFRA TLR4 ITGB5 CXCR4 NOTCH2 LRP6 ACVR1 RYK GPR39 TGFBR1 EDNRB RIPK1 KDR ITGB8 EZR ITGA9 EGFR NOTCH3 FLT1 RAMP2 ITGA1 EPHB3 CXCR1 PLXNA2 PTPRF SLC1A5 KIDINS220 LPAR3 ITGA3 PLXNB2 HRH1 EPHB1 FGFR1 FLT4 F2R IL6R TSPAN5 PLXNA1 SDC4 ACVR2A ITGA5 IL20RA RPSA IL20RB ITGAE FGFR3 IL6ST BMPR2 PTH2R AQP1 FZD4 TRAF2 ROBO1 ITGA2 TEK FZD6 NOTCH1 S1PR1 ADORA2B RAMP3 ITGB4 CALCRL ADCY9 TSPAN15 LRP5 IL10RB TNFRSF10B IFNAR1 PTGDR FZD1 EPHA2 SDC2 GPNMB TRADD

Column: 41467_2023_38121_MOESM11_ESM.xlsx-S_Fig_30c-Unnamed_0; 41467_2023_38121_MOESM11_ESM.xlsx-S_Fig_30c-gene; 41467_2023_38121_MOESM9_ESM.xlsx-Sheet1-Supplementary_Data_6_The_complete_lists_of_the_COVID-19_signatures_calculated_by_limma; 41467_2023_38121_MOESM9_ESM.xlsx-Sheet1-Unnamed_7
Caption: in the COVID-19 group as the “COVID-19 signatures” (Supplementary Fig. 30c and Supplementary Data **6**)  Supplementary Data 6
Genes (1640): PSMC4 TSLP BST2 TAP2 MAPK8IP2 CCR9 ATF2 PRKCE FOXM1 NDUFB1 MPL CREB1 FGF8 SELE RAD50 CALML3 SOX11 TUBB TCL1A KDR WEE1 BTLA STAG2 ITGA4 HEY1 HLA-DQA2 ANKRD28 CDH3 UBE2C ETV7 CASP10 IL17RB ETV1 ACY1 STK11IP HERC6 ITGA8 TAF3 LRP5 P4HA2 PIK3R1 IRF3 GZMH ITK GRIN2B MED12 LTBR TWF1 ISG20 ROBO4 AKAP1 HOXA10 S100A12 TPSAB1 FOXC1 NGFR FCAR NCOR1 LTK SIGLEC1 MAPT HLA-A DST CDC25C EPM2AIP1 SOST DDIT3 MYCN BCAT1 IL1B CCL13 MUC4 FASLG GBP2 CACNG6 MCAT MUC13 FGF21 NTRK1 INHBA CD6 XPA PTPRR IL34 IL20RB FH PCNA C6 NCF4 TCF7 ST6GAL1 SMAD4 CCNE1 BCL2A1 LDHA TOX MCM2 LRP6 ACSF3 CSF2 PRMT8 CBL TLR6 CD28 TNFSF14 TET2 NR4A1 AXL CACNA2D2 RIPK2 RHOB MX1 TTR EIF4EBP1 ASNS MRM2 CX3CL1 ICOSLG TRAF7 ADORA2A PAK5 VTCN1 TFE3 IL20RA TICAM1 CD247 NLRP3 IL5 APOB REPS1 CCL11 PPP2R1A PGF LGALS9 INPP5D FPR1 CD274 POLD1 PECAM1 FGFR2 PRKDC CD37 SLC16A1 ALCAM S100A9 GABPA FGF11 CDC14B ETS2 SPP1 NDUFA3 SMC1B ERCC2 PTGER4 ATP5F1D RAF1 SPA17 ENO1 MLF1 C1QBP IL25 RET TNFRSF8 SLAMF1 SOD1 LRRC32 TSPAN7 KIF2C PGM2 ICAM4 IL5RA BRD2 KRT17 RBL2 SBNO2 RFC4 TNFRSF1B SFTPC SSX1 TRIM21 CDC25A COL1A1 GADD45G ATG12 CXCL16 TLR10 HLA-DQB1 JUNB NOTCH2 CR2 SETD2 DTX4 TNFSF9 PVRIG TNFAIP6 SMARCB1 PLA2G6 CSF1R KAT2B ITGB4 TLR5 PARP12 CYP4A11 SF3A1 LTF RORC IFI35 MNX1 ATM JAK1 TNFSF13 SNCA TIAM1 BMP5 TNFSF18 KEAP1 HSD11B1 RPLP0 YTHDF2 IGLL1 WDR76 ISG15 CD80 PNMA1 KRT7 SOCS3 NOD2 IKBKG TNFRSF12A TNFRSF10B ICAM5 SHC2 ATG10 MAP3K5 MYB MAPK10 FGF1 MARCO CUL1 ITGAX FYN LAT C5AR1 DAXX NASP TFEB HK2 MAVS RAD52 KRT14 TAL1 IFNLR1 JAK2 PRKAA2 FOXO4 PIK3CA LAMP1 OPN3 AFDN DSP MME PPP3R1 ITGA7 EFNA5 GATA2 KLF4 IRF1 LOXL2 CHEK2 FZD3 RAC2 CDC7 IFITM1 CACNA2D4 PUM1 MSRB2 ITGB3 BMP6 COL3A1 SH2B2 IL6R NANOG IKBKE C2 PLA2G2A FOLH1 PVR TNF SOCS1 HLA-DOA SLC2A1 CD4 DLL4 ETS1 PHF6 SFTPA1 NCR1 ADH6 ZC3H12A ASPNAT NDUFA6 AXIN1 TMEM45B PDCD1 ITGA5 IL4R CD81 TGFB1 CD55 PFKM IL33R IL23A PNOC MSR1 HSPA1A EIF5AL1 RAB7A GRB2 MEF2C LAIR2 RICTOR SFRP4 TLR4 PPP3R2 ITGAL UQCRQ IL17F CDKN1C TAPBP EWSR1 CNTFR MIA LGALS3 MSH2 CCR7 ECSIT IRAK2 ARNT MUC1 CREBBP LILRA4 IGF2R STC1 EGR1 HOPX CXCL3 PIAS4 CCND2 TPR DDB2 SMARCA4 GZMA ARID1A PRDM1 APP POU5F1 ILF3 RIPK1 HSD17B8 CLEC14A LILRA5 PIK3R5 TNFSF8 ABCA3 PTCH1 S100A8 IL13RA2 FANCA CD8A LAIR1 LAG3 C1QA PRKAR2A FGFR3 KRT10 MBNL1 COL5A2 NSD1 IL21R IL2 CD22 ROCK1 CDK6 PPARGC1B FGF2 BCL2L1 OLFML2B OAZ1 MASP1 MAPK9 EHHADH BAIAP3 GLS HPGD MRE11 CBLC LCN2 MAP2K2 RPL7A MET IGF1R FGFR4 ID4 ADH1B FURIN ITGB8 PAX5 SH2D1B ANGPT1 CD24 MAPKAPK2 FAS JUN CXCL9 ITGB7 FLT3 ATF1 TIE1 ANXA1 SMPD3 NTRK2 ABCF1 EXO1 IGFBP3 PSMB8 GPC4 RPS6KA6 TNC ME2 MEFV PASD1 CD79B CDK2 ITGAE CTSG PML WNT6 PLOD2 NOX1 IL33 APOL6 FPR3 ALDOA FAM124B FZD7 CACNA1C SMAD3 ITGB1 TBK1 NFATC4 CLEC5A COL4A5 ELOB SIRPB2 C1S HLA-C GTF2H3 CD58 KLRG1 TANK TAB1 RIMKLA CCL21 CCND3 HDAC6 CDK1 MPPED1 CC2D1B LCP1 THBD KRT6A MCAM NPM1 LIF CENPF NID2 ADAM12 RPTOR IRF7 CASP9 FOXL2 POLD4 MLLT3 CACNA1H MS4A4A CD9 TNKS NDC1 DMBT1 HDC SERPING1 TREM2 PDGFC CASP1 BAD CEACAM6 OTOA TOLLIP IFNAR2 VEGFB SAA1 NEIL1 TXNIP CYP4A22 FLG CACNA2D1 BRD3 ITPK1 SRD5A2 NTF3 CEBPB WNT10A HLA-DMA KITLG ATRX TFDP1 BATF ITGA9 PDPN MRPL19 TCL1B RIMKLB WNT5A IFI16 TP53 POLR2J ZNF205 ZEB1 FUBP1 CXCL8 MAP3K14 MCM7 CD96 CXCR2 NDUFA2 SREBF1 FGF23 ITGA1 PAX8 MEN1 MYC THEM4 DTX3 IL13RA1 PLA2G3 CDKN2B PSMB10 VEGFC MBL2 POLB UBB PLA2G4F HDAC1 PLA1A MCL1 ATR DUSP6 PLCB4 IFIT2 CASP7 IL2RA PARP4 SIRPA UBA7 BMP8A TNFRSF18 BST1 DUSP8 ESR1 PRL TNFRSF10D KBTBD8 GMIP F2RL1 UTY PSMB5 CREB3L1 PTCRA MKI67 CD84 HDAC4 PIM1 ITGA2 SLC11A1 AKT3 ATOX1 AKT2 FLT1 TNFRSF13B ELANE RRM2 ATG5 ATG16L1 CCL25 NGF HDAC5 CD300A TLK2 CCNB1 RPA3 THBS4 CYLD IL4 STAT2 AREG MTOR COL4A4 ADH1A STAT3 CTLA4 NFKB2 HSPA2 SMC1A NRP1 IRAK4 NEFL LY96 NFIL3 PPARGC1A IL7R FCGR3B CD19 CXADR SP1 ADM SNAI2 LAMB4 TMPRSS2 COL6A6 CD27 PLK1 PSMD7 CCNA1 SPINK5 LGR5 LCK ACOT12 ERG APOM TNFRSF13C MMRN2 ICAM3 CXCL5 CCL2 ATP2A2 NODAL HDAC10 SIGLEC8 RPS6KA5 HACD2 FGF5 TMEFF2 ITGAM SOS1 NR3C1 DNAJC14 VEGFA ITGB6 ANGPTL4 SPACA3 TIRAP EGFR EP300 SOX9 WRN HK1 PTPRC CYBB CMTM6 GOT1 PLCG2 ACTB JAG2 NFKBIA RORA CSF2RB PTPN5 SLC39A6 EPOR CD209 IL12A CXCL10 SERINC2 XCL1 BLNK EIF2B4 NCOR2 MDM4 TNFSF10 EIF2AK2 DUSP4 HIF1A IFNL1 BAMBI IL32 API5 REN IL6 CST2 PKP3 APOA4 STK11 IL18R1 COL24A1 PGPEP1 CD3E CGAS MAP3K12 DUSP10 CD47 CXCR5 PSMB2 ERO1A LRP1 POLR1B FAP IL17B GNG7 NDUFA13 RASAL1 IGF1 CTSW CD86 SPRED1 C1QB IDO1 CD46 LY86 TGFBR2 CLU RAC1 CRABP2 CALML5 SPN GIMAP6 FCGRT IFNGR2 RASA4 PRKACA CARD9 CDC6 SIN3A MBNL3 PSEN1 DOCK9 NRAS PPP2R2C CCRL2 PIK3CG TACSTD2 EOMES CYP8B1 ANGPT2 FBXW7 ICAM2 FLNC CCL19 MAPK3 PRC1 IL3RA PLA2G1B NPM2 ID1 LAMA3 RGMB FADD ZBTB20 HLA-DPB1 CCL7 TLX1 HDAC3 TSC1 MS4A2 COX4I1 CAMP TRAF1 CCL17 TYMS GLUD1 KRT1 TWIST1 FBP1 CD1E RASGRF1 NUF2 HLA-E FOXA1 PROM1 MUC5AC FZD6 STAT1 SMAD2 CHIT1 BTK LTA GDF6 MDC1 TERT BAX MAF PIK3CB DKK4 CXXC5 KRT5 CYFIP2 DLL1 IL15RA MAPK8 HGF BDNF CD5 ELK1 IL12RB1 FN1 TNFRSF11B CLEC4A RUNX3 HOXA9 TCF7L1 RPL23 TPI1 ENG KLRF1 NUMBL TNFRSF25 GBP4 FZD8 PRKACB PPBP SELP POLR2A PDK1 CACNG4 PTCD2 NDUFB7 MICA MIF PDGFD TXN2 SHC3 GDF15 GRIN1 PARP9 EPCAM LTB FGF12 LYZ NDUFB10 FZD5 SFRP1 JUP HHEX STAT5B NKG7 C1R CAPN2 STAT6 GZMB RNF43 GNG12 HHIP NRDE2 CD44 GPSM3 FCGR1A FUT5 TECR NKD1 PBX1 SHC4 FSTL3 PRKCA AXIN2 PDGFRA PRR5 BRD4 IFITM2 CD164 PIK3CD CCR2 CCL4 IL3 CARD11 IBSP FGF4 SAMD9 GIMAP4 PPP3CB RAD21 TCF3 ACVR1B RNLS MMP3 CFD LAMP3 OAS3 AQP9 CDC14A NT5E C5 STAT4 MFNG CDH11 MGMT MFGE8 CXCR6 POLR2H SOX17 SPRY4 GLI3 VCAM1 KRT18 SERINC3 MDM2 PSMB9 LDHB CD53 TTK VCAN TLR1 MAD2L2 MIB1 OSM CACNA1D CXCL14 C4B SERPINA1 SIX1 ULBP2 PLAUR FGF20 CRLF2 MAPK11 PBK ERCC6 PCK1 APOA1 HLA-DRA SGK1 SLAMF6 CHUK SLC1A5 CCL23 MAP3K13 INHBB CTSS BAP1 IRF8 SIGIRR C3 OAT LEP MLPH JAM3 LEPR GNA11 CD63 IL1RAP CCL5 ALDOC SFN FLNB DUSP2 NECTIN2 IL19 FGF6 CASP3 RELA VEGFD TP63 NFKB1 CD83 JAML PTGDR2 IL18RAP SLC16A2 DHX58 CCL22 PSMB7 IFNGR1 MMP9 MUC2 NDUFA7 TNN ICOS TMEM163 JAK3 TFRC CACNA1G EZH2 TBL1XR1 OAS2 CD8B CPA3 AURKB TRAT1 LY9 PKM C7 IL18 ZEB2 CEBPA BAG1 CCL18 IFI6 CTCFL CD34 RANBP2 ARG1 NF1 ZBTB16 CCL20 SUV39H2 ACTR3B PEBP1 KYAT1 MAPK14 CCNO KIR3DL3 CLCF1 SNAI1 GOT2 WNT10B FANCG FUT4 U2AF1 G6PD CCR4 IRF5 RIN1 HLA-G KRT6B KMT2C IL16 ASL HMGA1 OAS1 PMAIP1 PLA2G4E RFC3 F13A1 MAP3K8 P4HA1 IER3 CDKN1A SERPINB2 MYCT1 PIK3R2 FOS TNFRSF11A LRRN3 AKT1 UQCR10 NOTCH3 CD207 COL2A1 MAPK1 SPOP TREM1 KLRB1 CD99 RHOA SFTPB SPRY2 CMTM4 ASPA ATF3 RAD51 DNMT3A PHGDH TNFRSF10C TAPBPL REL POLR2D CD38 HMGB1 CCR1 KRT6C MMP1 ATG7 CD163 PLAT GNAS PDGFRB BLVRA MUTYH HAVCR2 EPHA2 ITGA2B CFB CXCL1 SERINC1 EYA1 IL1R1 CTSH CT45A1 XCL2 RRAD HLA-DRB5 CDH5 HSP90B1 GLI1 RUNX1T1 WIF1 SOCS2 TLR8 HES1 GSK3B MUC5B LYN IL24 PTEN CD40 RIGI PLCE1 IDH1 SRR HMGA2 HRAS IRAK3 FZD4 COX5B GRB7 IL27 FANCF NDUFA12 IL17RA RYBP TRAF3 DNMT1 DEFB134 ROR2 FGF14 SLC25A1 ARMH3 IL2RG MYD88 FST BNIP3L IRAK1 IFIT1 PTTG1 GLUL SELL DKK2 VHL CIC E2F4 MAP3K7 ICAM1 BRCA1 HDAC11 NLRC5 CD74 ENDOG CDKN2D DEPTOR IFNA1 TNFRSF17 PMS2 CES3 ASXL1 TNFRSF1A RAD51C CD14 SKP2 LCOR POU2F2 LEFTY2 TP73 PPP2CB NSD3 CPSF7 BMP2 PYCR2 AMH MLH1 MERTK FCER1G TNFRSF4 MAP3K20 HLA-F HSPB1 HCK MTF1 BCOR CSF1 BBC3 NOS2 GBP1 COL11A2 CXCL11 DPP4 TPM4 PRKACG WNT2B NUP107 NBN TXK FZD10 UBC SLC7A5 FGF18 GNLY ADGRE5 CEACAM3 WIPF1 BMI1 TGFB2 EFNA1 ERCC3 TBX21 IDH2 BCL2 TNFSF15 KDM6A TBP NFAM1 CNOT2 TMEM140 E2F3 IL26 TYK2 NDUFS8 CD180 NKX2-1 TLR7 SCGB1A1 PPARG NECTIN1 NDC80 LILRB3 PSPH IRF9 CDK4 CYP19A1 CXCR1 BCL6 TPM1 HLA-DPA1 ACVR2A HLA-DQA1 COX6A1 EGR2 NR4A3 FANCC CD48 ELMO1 SIRT4 HSPA6 GZMM GRIN2A ITCH HELLS PURA TBXAS1 TNFAIP3 MASP2 ITGA3 IFT70A TLR2 FCGR3A CACNB2 RASGRP2 CDKN2A ATP11C PALMD ERBB2 GPT KRAS SOS2 APOC2 PGR PPP3CC MPO RAC3 GZMK PLD1 DTX3L APOA2 KMT2D MAP2K1 ROPN1 MSH6 BID SFRP2 IL1A A2M C3AR1 RASGRP1 MELK COXFA4L2 LAMC2 CCR5 JAG1 ARID1B SRP54 SGK2 FPR2 PGC IRF2 CLEC4E SMAD9 MRC1 TLR3 ADA POU2AF1 NAT1 PRG2 IL1RN PF4 CR1 NCAM1 SF3A3 IL2RB S100B FZD1 MS4A6A OTC IL22RA2 COX6B1 NDUFA11 RBX1 NDUFS7 DGLUCY SYK FGFR1 RELB PCK2 HAMP SERPINH1 APOC3 XCR1 PPP3CA DDIT4 SMC3 LBP MMP7 P2RY13 MICB APC RUNX1 ENTPD1 BNIP3 TDO2 FUT8 PDGFB KLRC1 LILRB4 COMP NOS1 IL36R TGFBR1 CXCL2 SELENOK TYMP NF2 LAMA5 CACNB3 MYBL2 IL10RA CD1A SF3B1 SMAP1 NSD2 PYCR3 KIT FEN1 ABL1 PBX3 LILRA1 GADD45A WNT3 GTF3C1 MAP2K4 B2M BIRC5 FCRL2 MAPK12 TNFRSF10A GPI ITGAV PC NAPSA FGF9 BRD7 GNG4 CMKLR1 SELPLG PSAT1 FGF7 SAMSN1 COL5A1 BMPR1B PRKX SPIB SFTPD IFIH1 COLEC12 KLRK1 TNFSF13B PRKAR1B NUPR1 SLAMF7 MAML2 NFKBIZ EGF PTTG2 ITGA6 CD69 NDUFB4 JADE1 FGF10 TRAF2 RBP4 CCL16 SYCP1 SDHA IFIT3 APH1B LAMA1 NOS3 TPO MR1 CD244 ZIC2 MTF2 CFP PYCARD OLR1 FOXA2 MAP3K1 FUT7 CD59 CTNNB1 NDUFB8 AURKA FAAP24 TSHR TAP1 CEACAM1 FZD2 CXCL6 HDAC2 CDKN1B MCM5 CEP55 RELN CD33 RIPK3 PIK3R3 NFE2L2 DUSP5 TLR9 CD70 SMO PLA2G4C IRGM MST1R PRKCB CCL1 CFI IL6ST MCM4 SMAD5 KRT19 TMUB2 CXCR4 CD2 SEMG1 FOXJ1 COL17A1 NDUFA1 RPS6KB1 CCND1 LIG4 LAMB3 PRDX5 FLT3LG TRAF6 PFKFB3 CASP8 PDGFA PLCB1 CD160 TNFSF12 PMCH STMN1 RPS6 BIRC3 RRAS2 KLRD1 HLA-DOB CSF3R SOD2 UQCR11 CTSL TBC1D10B IL10RB PRF1 E2F1 VSIR NFATC2 TNFRSF14 CEBPE PAK3 GADD45B EPO ITGB2 CLEC7A AQP5 HOXA11 IL23R BATF3 PTGS2 DIPK2B LEFTY1 GATA3 MAP2K6 CDH1 BIRC7 CCL3 PPP2R3A IL7 PYCR1 DUSP1 TNR SERINC5 LY6E GATA1 PLA2G10 GUSB HAS2 CREB5 RB1 MNAT1 PPL SETBP1 GHR ATP5ME MXI1 THBS1 LILRB2 BMP4 CD36 LTBP1 SPRY1 PTPN11 THY1 CCNA2 OASL FLNA UBE2T BCL6B DSC3 IRF4 C4BPA LILRB1 SHC1 TOP2A SRSF2 CKLF SYT17 ARID2 NOD1 LAMC3 IKBKB FOSL1 MAPK8IP1 CDC20 TWIST2 ESR2 NFATC1 ANLN S100A7 KDM5C WNT2 ANP32B HLA-B RPS27A MECOM CD276 IFNAR1 EDN1 GNAQ GAS1 CD3D CD68 ADH1C IL1R2 PRKCD COL6A3 PLAU FCN1 SIGLEC5 PBRM1 TICAM2 DLL3 CCR6 PRUNE1 WNT3A RAG1 RSAD2 COL27A1 ACTA2 NFATC3 SFXN1 COL4A3 PSEN2 SKP1 IFI27 CDC25B FANCL PDCD1LG2 PDZK1IP1 PRLR LFNG DUOX1 BBS1 GPR160 HLA-DMB IL11RA IRS1 COL1A2 NOTCH1 TPTE CCL15 SOX2 HNF1A HES5 ALK LRP2 TGFB3 RASGRF2 GPX4 NDUFB11 CXCL12 ID2 FEZ1 DAB2

Column: 41467_2023_38121_MOESM11_ESM.xlsx-Fig_6j_S_Fig_29c-d-Unnamed_0
Genes (47): HLA-DRA NLRC5 FTL CD14 GRN INO80D CORO2A NFATC3 MT-ATP8 MT-ND5 TMSB4X ZNF292 BTG1 NUPR1 EPSTI1 B2M ORMDL1 SBNO2 MT-ND1 CLIC4 TMEM51 QSOX1 RAPGEF6 CARD8 CD74 MAFB RNASE1 MT-ND4 ZBTB1 CEBPD MT-CO3 MT-ND3 KCTD12 MT-CO1 PIK3AP1 MT-ATP6 MT-CYB SSBP3 MT-ND4L MT-ND6 NUDCD3 APOE ST8SIA4 MT-CO2 C1QA MT-ND2 CTSS
